Source: Rummagene, which extracts columns of genes from supplementary tables. Genes are given as human symbols even where the study used another organism, and not in the table's order.

Genes (8): ADAM12, CCDC38, PGA3, DDX55, BARD1, TFF1, TINAGL1, NDRG1
Column: 41416_2020_Article_1063.nxml--Training_cohort
Caption: the urinary total protein level. Among these eight proteins, urinary levels of TFF1 (uTFF1), ADAM1**2**  Urinary protein levelTFF1ADAM12PGA3BARD1CCDC38TINAGL1NDRG1DDX55H. pylori

Paper: PMC7686371
